Paper: PMC3092817
Source: Rummagene, which extracts columns of genes from supplementary tables. Genes are given as human symbols even where the study used another organism, and not in the table's order.

Column: v1.xml-Table_1-Gene; v1.xml-Table_2-Gene
Genes (9): AXIN2 WNT3A WNT9B WNT8A AXIN1 WNT3 WNT11 GSK3B WNT5A
